Paper: PMC12230035
Gene lists read by software from the paper's tables and supplementary files (Rummagene). Names were converted to human gene symbols, whatever the organism studied; row order is not kept.

Column: Table6.xlsx-cytohubba_top_10-Unnamed_1
Genes (10): EGFR, ERBB2, IGF1R, JAK2, PIK3CA, PIK3CB, PIK3R1, PIK3R2, PIK3R3, SRC
